Paper: PMC8168395
Source: Rummagene, which extracts columns of genes from supplementary tables. Genes are given as human symbols even where the study used another organism, and not in the table's order.

Column: media-3.xlsx-UpInBoth_Lung_Nasal-GeneName
Caption: AND “Homo sapiens”[porgn:__txid9606]” at NCBI Gene Expression Omnibus(GEO) website. From 43 studies (9 published, **Supplementary Table S1**)
Genes (275): ACTN2, ADAM8, ADAR, ADRB2, AIM2, ANGPTL4, AP5B1, APOBEC3A, APOBEC3B, APOBEC3F, APOL2, APOL6, ARG2, ARHGAP26, ARID5A, ARL14, ARL14EPL, ASPHD2, ATP10A, BAK1, BATF, BATF2, BCL2A1, BLZF1, BRCA2, BRIP1, BST2, C17orf67, C1GALT1, C1orf74, CCDC194, CCDC71L, CCL2, CCL5, CCND3, CD274, CD38, CD47, CD83, CDC42EP1, CDC42EP2, CEACAM1, CFLAR, CGAS, CLEC7A, CMPK2, CMTR1, CNP, COXFA4L3, CPA6, CPEB2, CSRNP1, CXCL10, CXCL11, CXCL8, CXorf49, CYLD, DAPP1, DDIAS, DDX60, DDX60L, DHX58, DTX3L, DUSP5, EBF4, EDN1, EHD4, EIF2AK2, ELOVL7, EPSTI1, EREG, ETV7, FANCA, FAS, FBXO39, FBXO6, FGD2, FGF19, FMR1, FOSL1, FYB1, GBP1, GBP3, GBP4, GBP5, GBP7, GIMAP2, GMPR, GNB4, GRIP2, HAPLN3, HBEGF, HDAC9, HDX, HELZ2, HERC5, HERC6, HES4, HLA-G, HSH2D, HSPA6, ICAM1, IDO1, IFI27, IFI30, IFI35, IFI44, IFI44L, IFI6, IFIH1, IFIT1, IFIT1B, IFIT2, IFIT3, IFIT5, IFNB1, IFNL1, IFNL2, IFNL3, IL15, IL15RA, IL1A, IL32, IL36G, IRF1, IRF4, IRF7, IRF9, ISG15, ISG20, ITIH6, KIAA0040, KIAA1755, KLK10, KMO, KRT24, LAG3, LAP3, LDLR, LGALS9, LGALS9C, LIF, LMO2, LYSMD2, MAP2, MCUB, MICB, MILR1, MLKL, MMP13, MRGPRX3, MT2A, MX1, MX2, MYD88, NAT8, NCOA7, NDUFA9, NEURL3, NEXN, NFKB2, NFKBIE, NKAIN1, NLRC5, NMI, NOCT, NT5C3A, NUB1, OAS2, OAS3, OASL, OGFR, OPTN, PALM2AKAP2, PARP10, PARP12, PARP14, PARP9, PCGF5, PDCD1LG2, PHF11, PLAUR, PLEK2, PLSCR1, PML, PNPT1, PPM1K, PROCR, PROX1, PSMB10, PSMB8, PSMB9, PSME2, PTGS2, RAB27B, RAB43, RAB8B, RASGRP3, RBM11, RBMS2, RELB, RIGI, RIPK2, RND1, RNF19B, RSAD2, RTKN2, RTP4, RUBCN, SAMD9, SAMD9L, SAMHD1, SCLT1, SCO2, SECTM1, SEMA3D, SERPINB9, SERPINE1, SERTM2, SHFL, SLAMF7, SLC15A3, SLFN12, SLFN5, SMPX, SNX6, SP100, SP110, SP140, SP140L, SPATS2L, SQOR, STARD4, STAT1, STS, STX11, SUSD3, TAGAP, TAP1, TAP2, TCHP, TDRD7, THEMIS2, THSD1, TICAM1, TLR3, TMEM106A, TMEM140, TMEM171, TMEM62, TMEM92, TNF, TNFAIP3, TNFRSF10A, TNFSF13B, TNIP1, TOR1B, TRAFD1, TRIM14, TRIM21, TRIM22, TRIM25, TRIM5, TYMP, UBE2L6, USP18, WARS1, XAF1, XDH, ZBP1, ZBTB32, ZDHHC14, ZFYVE26, ZMYND15, ZNFX1

Column: media-3.xlsx-UpLung_NotDEInNasal-GeneName
Caption: AND “Homo sapiens”[porgn:__txid9606]” at NCBI Gene Expression Omnibus(GEO) website. From 43 studies (9 published, **Supplementary Table S1**)
Genes (2419): AAGAB, AATF, ABAT, ABCB1, ABCB8, ABCF2, ABHD11, ABHD2, ABHD3, ABHD5, ABHD8, ABL2, ABRACL, ABTB2, ACAT2, ACLY, ACOT4, ACOT7, ACOT9, ACSL4, ACSL6, ACTA1, ACTB, ACTBL2, ACTG1, ACTL10, ACTL6A, ACTN1, ACTN4, ACTR1A, ACTR2, ACTR3, ACTR5, ACTRT3, ACY3, ADAM19, ADAM21, ADAM9, ADAMTS6, ADARB1, ADCK5, ADCY7, ADGRF1, ADGRF4, ADGRG2, ADI1, ADK, ADPRH, ADPRS, ADRA1B, ADRM1, AEN, AFAP1, AFAP1L2, AFG2A, AGAP3, AGAP5, AGFG1, AGFG2, AGMAT, AGO2, AGPAT3, AGPAT4, AGPS, AHSA1, AIDA, AIFM2, AIMP2, AJUBA, AKAP12, AKIRIN1, AKR1B1, AKR1C1, AKR1C2, AKR1C4, AKTIP, ALDH1A3, ALDH1B1, ALDOB, ALG1, ALG13, ALG14, ALKBH8, ALOX5AP, ALPG, ALPK3, ALPP, ALS2CL, ALYREF, AMD1, AMDHD1, AMIGO2, AMOTL2, AMTN, ANKIB1, ANKLE2, ANKRD1, ANKRD2, ANKRD29, ANKRD39, ANKRD40, ANO10, ANXA11, ANXA2, ANXA3, ANXA5, AP1M1, AP1M2, AP1S2, AP1S3, AP2B1, AP4E1, AP4S1, AP5Z1, APBB2, APCDD1L, APOC1, ARC, AREG, ARF3, ARF4, ARHGAP11B, ARHGAP17, ARHGAP29, ARHGAP42, ARHGAP8, ARHGDIA, ARHGDIB, ARHGEF1, ARHGEF18, ARHGEF2, ARHGEF26, ARID3B, ARIH2, ARK2N, ARL15, ARL8A, ARMC6, ARPC1A, ARPC1B, ARPC2, ARPC3, ARPC4, ARPC5, ARPC5L, ARRB2, ARRDC2, ARSB, ARSI, ART4, ARTN, ARVCF, ASAH2B, ASAP2, ASB1, ASB6, ASL, ASNS, ASPM, ATAD2, ATAD3A, ATAD3B, ATF5, ATG101, ATG4A, ATG5, ATG7, ATIC, ATMIN, ATOSB, ATP11A, ATP13A2, ATP2A2, ATP2C1, ATP5F1E, ATP6V0A2, ATP6V0B, ATP6V1C1, ATP6V1D, ATPSCKMT, AUNIP, AUP1, AURKA, AURKAIP1, AURKB, AVEN, AVL9, B3GALT5, B3GLCT, B3GNT5, B3GNT7, B3GNT8, B4GALNT3, BAAT, BAG3, BAIAP2L1, BAIAP2L2, BAMBI, BBS7, BCAP29, BCAR3, BCAT1, BCL10, BCL2L1, BCL2L12, BCL2L15, BCL6B, BCL7B, BCO1, BCR, BEND7, BFAR, BICD1, BID, BIRC5, BMAL2, BMP1, BMP6, BOK, BOLA2, BOLA2B, BOP1, BORA, BORCS8, BPGM, BPNT2, BRINP2, BRMS1, BTBD10, BTN2A1, BUB1B, BUB3, BYSL, BZW1, C11orf24, C11orf98, C12orf43, C14orf39, C19orf12, C19orf33, C19orf47, C19orf53, C1GALT1C1, C1QTNF2, C1orf116, C1orf122, C1orf159, C2CD3, C2CD4D, C3orf52, C4orf36, C6orf132, C6orf141, C6orf89, CAB39, CACNB3, CACYBP, CALM1, CALM2, CALM3, CALR, CAMK2G, CAMK2N1, CAP1, CAPG, CAPN1, CAPN13, CAPN2, CAPZA2, CAPZB, CARD10, CARD11, CARS1, CASKIN2, CASP6, CASP7, CASTOR2, CATSPER1, CAV1, CAV2, CAVIN1, CAVIN3, CAVIN4, CBX6, CC2D1B, CCBE1, CCDC107, CCDC120, CCDC124, CCDC134, CCDC137, CCDC149, CCDC167, CCDC185, CCDC50, CCDC6, CCDC68, CCDC82, CCDC86, CCDC88B, CCDC9B, CCM2, CCN1, CCNA2, CCNB1, CCNC, CCND1, CCNDBP1, CCNE1, CCNE2, CCNF, CCNI2, CCNJ, CCNJL, CCNQ, CCNYL1, CCR3, CCT2, CCT3, CCT4, CCT5, CCT6A, CCT8, CCZ1, CCZ1B, CD101, CD151, CD24, CD276, CD2BP2, CD300LB, CD5, CD59, CD63, CD70, CD79A, CD86, CDA, CDC123, CDC25A, CDC25C, CDC34, CDC42, CDC42EP3, CDC45, CDC50A, CDC6, CDCA2, CDCA3, CDCA4, CDCA5, CDCA8, CDCP1, CDH1, CDH2, CDH3, CDH5, CDH6, CDK14, CDK2AP1, CDK5, CDK5R2, CDKN2B, CDKN3, CDR2L, CDS2, CDV3, CDYL, CEACAM19, CEACAM6, CEACAM8, CENPA, CENPI, CENPL, CENPN, CENPO, CENPW, CENPX, CEP104, CEP170B, CEP55, CERS2, CFL1, CFL2, CGB1, CGB2, CGB5, CGB8, CHAC2, CHAF1B, CHEK1, CHGA, CHML, CHMP2B, CHMP6, CHMP7, CHORDC1, CHRFAM7A, CHRNA5, CHRNA7, CHRNB1, CHST11, CHST15, CHUK, CIAPIN1, CIP2A, CISD3, CIT, CKLF, CKS2, CLCF1, CLCN7, CLDN1, CLDN14, CLDN23, CLDN4, CLDN6, CLDN7, CLIC1, CLIC5, CLIP1, CLIP4, CLN3, CLOCK, CLP1, CLPB, CLPP, CLPTM1L, CLSPN, CLTA, CLTB, CLTRN, CMC1, CMC2, CMTM3, CMTM7, CNDP1, CNGB1, CNIH1, CNKSR1, CNN2, CNN3, CNOT9, CNTNAP2, COA7, COBL, COL22A1, COLGALT1, COMMD4, COMMD5, COMMD9, COMP, COMTD1, COPS9, COQ2, CORO1A, CORO1B, CORO1C, CORO7, COTL1, COX17, COX20, CPA4, CPSF2, CPTP, CRB3, CREB1, CREB3, CREG2, CRELD2, CRISPLD1, CRK, CRLF1, CRPPA, CRTC2, CSF1R, CSF2, CSRNP2, CSRP1, CST6, CTBP2, CTC1, CTNNA1, CTNNAL1, CTNNB1, CTNNBL1, CTNS, CTPS1, CTSZ, CUL2, CXCL16, CXCL5, CXCR6, CYB561A3, CYB5B, CYB5R1, CYB5R4, CYP1A1, CYP1B1, CYP24A1, CYP26A1, CYP26C1, CYP27C1, CYP2A6, CYP2A7, CYP2B6, CYP2E1, CYP51A1, CYP7B1, CYRIB, CYTH2, CYTH3, DAPK1, DAPK3, DARS2, DAZAP1, DBNDD1, DBNDD2, DBNL, DCAF13, DCAF17, DCBLD1, DCBLD2, DCLRE1B, DCPH1, DCSTAMP, DCTN2, DCTN5, DCTPP1, DCUN1D3, DCUN1D5, DDA1, DDX21, DDX23, DDX27, DDX39A, DDX47, DDX52, DDX56, DEF8, DEGS1, DENND11, DENND3, DENR, DEPDC1, DEPDC1B, DERL1, DERL2, DERPC, DESI1, DGKH, DGKI, DGKQ, DHCR7, DHRS3, DHRS9, DHX15, DHX37, DIAPH1, DIAPH3, DIP2B, DIPK1A, DISP2, DKK1, DLG1, DLGAP4, DLK1, DLL3, DLX2, DMAC2, DNA2, DNAJA1, DNAJB1, DNAJB11, DNAJB12, DNAJB6, DNAJB9, DNAJC10, DNAJC15, DNAJC3, DNAJC6, DNAJC9, DNLZ, DNM1L, DNM3, DNMT1, DNTTIP2, DOCK5, DOCK8, DOHH, DOK3, DOK4, DOLK, DOLPP1, DONSON, DPH3, DPP3, DPP9, DPY19L1, DRAP1, DSCAM, DSCC1, DSG2, DSN1, DSTN, DTD1, DTYMK, DUSP10, DUSP14, DUSP16, DUSP3, DUSP4, DUSP7, DUSP8, DVL1, DYNC1I1, DYNC1I2, DYNC1LI1, DYNLL1, E2F1, E2F4, EBNA1BP2, EBP, ECT2, EDEM1, EDF1, EEF1E1, EEF2KMT, EFL1, EFNB2, EFR3A, EFR3B, EGR4, EHBP1L1, EHD1, EHD2, EID2, EIF1AD, EIF1AX, EIF2B2, EIF2S1, EIF3G, EIF3I, EIF3J, EIF3M, EIF4A1, EIF4E2, EIF4EBP1, EIF4G2, EIF5A, EIF5AL1, EIF6, ELAC2, ELAVL1, ELF4, ELK3, ELMOD2, ELOA, ELOC, ELOVL1, ELOVL4, ELOVL5, ELOVL6, EMB, EMC10, EMC7, EMC8, EMG1, EMILIN2, EMP1, ENC1, ENHO, ENO3, ENTPD4, ENTPD6, ENTPD7, EPB41L5, EPHB2, EPHX4, EPOP, EPS8L2, ERG28, ERI1, ERRFI1, ERVK3-1, ERVMER34-1, ESCO2, ESM1, ESYT1, ESYT2, ETF1, ETNK1, ETS1, ETV3L, ETV4, EVA1A, EWSR1, EXO1, EXO5, EXOC2, EXOC6, EXOC6B, EXOSC3, EXOSC4, EXT2, EZR, F2RL1, F3, F8A1, F8A2, FAABTP, FADD, FADS2, FADS3, FAIM, FAM111B, FAM120A, FAM120AOS, FAM167A, FAM174C, FAM177A1, FAM199X, FAM219A, FAM222A, FAM222B, FAM241B, FAM3C, FAM89B, FANCB, FANCI, FASTKD5, FAU, FAXC, FBLIM1, FBRSL1, FBXL18, FBXL19, FBXL6, FBXO25, FBXW10, FBXW10B, FBXW2, FCHO2, FCRL2, FCRLA, FDFT1, FDPS, FDX2, FEN1, FERMT1, FGD6, FGF1, FGF18, FGF5, FHIP1A, FHL2, FIRRM, FKBP1A, FKBP1B, FKBP1C, FKBP3, FLII, FLRT2, FMO2, FNBP1L, FNDC3B, FOLR3, FOXC1, FOXI3, FOXM1, FPR1, FRG2C, FRK, FRMD5, FSIP1, FST, FSTL3, FTSJ1, FTSJ3, FUCA2, FUNDC2, FURIN, FUS, FXN, FXYD5, FZR1, G0S2, G3BP1, G6PD, GABBR2, GABPB1, GABRP, GADD45A, GADD45B, GADD45GIP1, GAL, GALNT1, GALNT10, GALNT12, GALNT2, GALNT3, GALNT5, GALR2, GAST, GATA3, GATA6, GATAD2A, GBA1, GCKR, GCLM, GCNT3, GCSH, GDAP2, GDI2, GDPD5, GET3, GET4, GFM1, GFPT1, GFUS, GINS1, GINS2, GINS3, GINS4, GIPC1, GLA, GLDC, GLI1, GLIPR1, GLMN, GLRX2, GLRX3, GLS, GLYCTK, GMDS, GMFB, GMIP, GMNN, GMPPA, GMPPB, GNA12, GNB1, GNB2, GNG12, GNGT2, GNPNAT1, GOLGA6A, GOLGA7B, GOLM1, GOLT1B, GOT2, GPAT2, GPAT3, GPAT4, GPATCH4, GPC5, GPCPD1, GPN1, GPN2, GPR107, GPR132, GPR157, GPR180, GPR183, GPR19, GPR37L1, GPR39, GPR68, GPRC5A, GPRIN1, GPS1, GRAMD2B, GRB10, GRB2, GREM1, GRIP1, GRK3, GRWD1, GSK3B, GSKIP, GSPT1, GSTO1, GSTT2B, GTF2A2, GTF2E2, GTF2F2, GTF3A, GTF3C6, GTPBP4, GTPBP8, GTSE1, GUK1, GXYLT1, H1-1, H1-2, H2AC12, H2AC14, H2AC16, H2AC6, H2AX, H2BC11, H2BC12, H2BC12L, H2BC5, H3C12, H3C3, H4C11, H4C15, H4C8, H4C9, HABP4, HACD1, HACD2, HARS1, HAS2, HASPIN, HAT1, HAUS1, HAUS2, HAUS7, HCCS, HDAC2, HDAC7, HDGF, HDIP1, HEATR3, HEBP2, HECTD3, HELLS, HERPUD1, HGH1, HGS, HID1, HIF1A, HIGD1A, HIP1R, HJURP, HM13, HMCN1, HMGA1, HMGB3, HMGCR, HMGCS1, HMMR, HMOX2, HNRNPA2B1, HNRNPA3, HNRNPAB, HNRNPH1, HNRNPH3, HNRNPM, HOMER2, HOMER3, HOOK3, HOXA1, HPCA, HPS6, HRAS, HRCT1, HRG, HS3ST2, HS6ST2, HSD17B1, HSD17B10, HSD17B7, HSFX4, HSP90AB1, HSPA4, HSPA5, HSPA8, HSPH1, HTATIP2, HTRA2, HUS1, HYAL3, HYCC1, HYOU1, IBA57, ICAM2, ICAM3, ICMT, IDH1, IDI1, IDS, IER3, IFFO2, IFNAR2, IFNLR1, IFRD2, IGF1R, IGFBP6, IGFL1, IKZF1, IL11, IL12RB1, IL18, IL1B, IL1R2, IL23A, IL33R, IL6ST, ILF2, ILK, ILRUN, IMPA1, IMPDH1, INAVA, INF2, INHBA, INO80C, INPP4A, INPP4B, INSL4, INTS7, IQCJ-SCHIP1, IQGAP3, IRAK1, IRF3, ISY1-RAB43, ITCH, ITGA3, ITGA5, ITGAE, ITGAV, ITGB1, ITGB1BP1, ITGB3, ITGB5, ITGB6, ITPK1, ITSN1, JAK1, JOSD2, JPT1, JPT2, JSRP1, JUND, JUP, KARS1, KATNAL1, KATNBL1, KBTBD8, KCNA7, KCNC4, KCNE5, KCNG1, KCNN4, KCNS3, KCNV1, KCTD10, KCTD5, KCTD9, KDM2B, KHDRBS1, KHDRBS3, KHK, KIF18B, KIF1C, KIF20A, KIF2C, KIF3C, KIF4A, KIF4B, KIFBP, KIFC1, KIFC3, KISS1, KLB, KLC2, KLF2, KLF6, KLF7, KLHL5, KLK5, KLK6, KLK7, KNL1, KNSTRN, KPNA1, KPNA2, KPNA3, KPNA4, KPNA7, KPNB1, KRT14, KRT17, KRT18, KRT31, KRT40, KRT7, KRT75, KRT8, KRT80, KRT81, KRT83, KRT86, KRT9, KRTAP2-2, KRTAP2-3, KRTAP2-4, KRTAP3-1, KRTAP3-2, KRTAP5-10, LACTB, LACTB2, LAMA3, LAMB3, LAMC1, LAMC2, LARGE2, LARS2, LASP1, LATS2, LCN2, LCP1, LEPROT, LEPROTL1, LETM1, LETM2, LGALS9B, LGR6, LHB, LHFPL2, LIG4, LIMA1, LIMK1, LIMS2, LIPG, LIPH, LITAF, LLGL2, LLPH, LMNB2, LMO7, LPAR2, LPIN1, LPXN, LRATD2, LRCH4, LRP10, LRP12, LRP8, LRR1, LRRC42, LRRC59, LRRC8A, LRRC8C, LRRFIP1, LRRFIP2, LRRN1, LRRN2, LRRN4, LSM1, LSR, LSS, LTV1, LURAP1L, LY6G5C, LY9, LYAR, LYL1, LYPD1, LYPLA2, LYRM4, LZIC, LZTR1, LZTS3, MAB21L4, MACC1, MAD1L1, MAFA, MAFK, MAIP1, MAK16, MALT1, MANF, MAP1LC3B, MAP1LC3B2, MAP1S, MAP2K1, MAP2K3, MAP3K9, MAP4, MAP4K4, MAP7D1, MAPK1, MAPK13, MAPK1IP1L, MAPK9, MAPKAP1, MAPKAPK2, MAPKAPK3, MAPRE1, MAPRE2, MARVELD1, MB21D2, MBOAT1, MBOAT2, MCF2L2, MCFD2, MCM10, MCM2, MCM3, MCM5, MCM6, MCM7, MCOLN1, MCOLN2, MCOLN3, MCTS1, MCU, ME1, ME2, MEAK7, MED15, MED27, MED31, MEF2D, MELK, MELTF, MEMO1, MESP2, MET, METTL1, METTL13, METTL2A, METTL2B, METTL4, MEX3D, MFHAS1, MFNG, MFSD12, MFSD2B, MGAM, MGAT2, MGAT4A, MGAT4B, MGST1, MICA, MICAL1, MICALL1, MIEF2, MIIP, MIOS, MISP, MIXL1, MKNK1, MMADHC, MMP1, MMP10, MMP15, MMP24, MMP3, MMP7, MMP9, MMS22L, MOB3B, MOCOS, MON1A, MON1B, MPC1, MPDU1, MPRIP, MPV17L2, MPZL1, MRAP, MRPL1, MRPL14, MRPL15, MRPL19, MRPL20, MRPL3, MRPL32, MRPL33, MRPL36, MRPL37, MRPL41, MRPL44, MRPL46, MRPL47, MRPL51, MRPL52, MRPL58, MRPS11, MRPS12, MRPS15, MRPS18C, MRPS23, MRTFA, MRTO4, MSANTD3, MSL3, MSMO1, MSN, MSRA, MSRB1, MT1F, MTCH2, MTFR2, MTHFD1L, MTHFD2, MTMR14, MTMR2, MTMR6, MTRF1L, MTX1, MUC20, MUC22, MUC4, MUL1, MUSK, MVD, MVK, MXD4, MYADM, MYBL2, MYDGF, MYEOV, MYH9, MYL12A, MYL12B, MYL6, MYL7, MYL9, MYO18B, MYO1B, MYO1C, MYO1D, MYO1E, MYO5B, MYO6, MYOCOS, MYOM3, MYOT, MYZAP, NAA10, NAA15, NAA50, NACC1, NACC2, NAGPA, NANOS1, NANOS3, NANS, NAT1, NAV3, NBEAL2, NCAPG, NCAPG2, NCAPH, NCBP1, NCEH1, NCF2, NCF4, NCLN, NCOA5, NDC80, NDEL1, NDOR1, NDRG4, NDST1, NDUFAF2, NDUFC2-KCTD14, NECAP2, NECTIN2, NEDD1, NEDD4L, NEDD9, NEFM, NEIL3, NEK7, NF2, NFATC2IP, NFKBIB, NFU1, NHEJ1, NHERF2, NHLH1, NIBAN2, NICOL1, NIFK, NIP7, NIPA1, NIPA2, NKX2-8, NLE1, NLN, NME1, NME1-NME2, NME2, NOC4L, NODAL, NOL11, NOL12, NOL6, NOL7, NOP10, NOP14, NOP16, NOP2, NOP56, NOPCHAP1, NOX4, NPBWR1, NPEPPS, NPLOC4, NQO1, NR2F6, NRAS, NRBP1, NRIP1, NRK, NSDHL, NSFL1C, NSUN2, NSUN5, NT5DC2, NT5E, NTAN1, NTMT1, NTN4, NUBP1, NUDCD1, NUDT5, NUF2, NUP88, NUSAP1, NUTF2, NXPE3, OAZ1, OCIAD2, OCLN, ODAPH, ODC1, OGFOD1, OLA1, OR10H2, OR1L8, OR2I1, ORC1, ORC6, ORMDL2, OSBPL10, OSBPL3, OSGIN1, OSGIN2, OSTF1, OSTM1, OTOP2, OTUB2, OTULIN, OTULINL, OVCA2, OVOL2, OVOL3, OXCT1, OXCT2, P3H2, PACC1, PAFAH1B1, PAFAH1B3, PALS1, PANK3, PANX1, PAOX, PAQR7, PARD6A, PARVA, PAWR, PBDC1, PBK, PC, PCDH1, PCDHA1, PCDHA5, PCDHGC5, PCLAF, PCNA, PCSK7, PCSK9, PCYT1A, PCYT2, PDCD10, PDCD2L, PDCD5, PDCL3, PDE12, PDGFA, PDGFB, PDIA3, PDIA4, PDIA6, PDLIM2, PDLIM4, PDLIM5, PDLIM7, PDP1, PDXK, PDZK1, PEA15, PEDS1, PEDS1-UBE2V1, PEG10, PELO, PEPD, PET117, PEX26, PFDN1, PFDN2, PFDN4, PFN1, PGAM5, PGAP6, PGBD5, PGCKA1, PGD, PGM2L1, PGM3, PGP, PHACTR3, PHAX, PHB1, PHETA2, PHF19, PHLDA1, PHLDA2, PHLDB2, PHTF1, PI4K2A, PICALM, PIEZO1, PIGW, PIK3CA, PIM1, PIMREG, PINK1, PINX1, PIP4K2C, PIP5K1A, PITPNM2, PITRM1, PJA1, PKM, PKMYT1, PLA2G10, PLA2G15, PLA2G3, PLAA, PLAAT4, PLAU, PLCB3, PLEKHA1, PLEKHA6, PLEKHA7, PLEKHA8, PLEKHF1, PLEKHJ1, PLK1, PLK3, PLOD3, PLPP4, PLPP6, PLS3, PLSCR3, PM20D2, PMCH, PMEPA1, PNKP, PNO1, PNP, PNPLA2, PNPLA6, PODXL, POLB, POLE2, POLE4, POLR1G, POLR2E, POLR2L, POLR3D, POLR3H, POMP, POMT2, POP1, POP4, PORCN, POTEE, POTEG, POTEI, POTEJ, POU2F3, PPA1, PPAN, PPARD, PPBP, PPIA, PPIAL4C, PPIAL4D, PPIAL4G, PPIB, PPIL1, PPM1G, PPP1CA, PPP1R14B, PPP1R16B, PPP1R18, PPP1R1C, PPP2CA, PPP2R1B, PPP2R5B, PPP4C, PPP4R1, PQBP1, PRC1, PRDX1, PREB, PRELID1, PRELID3B, PREP, PRIM2, PRKAG2, PRKAR1B, PRKCD, PRKCZ, PRMT2IP, PROC, PROSER1, PROSER2, PRPS1, PRR11, PRR5L, PRRG2, PRSS16, PRSS22, PRSS37, PRSS51, PRSS8, PRXL2C, PSEN2, PSMA1, PSMA2, PSMA3, PSMA4, PSMA5, PSMA6, PSMA7, PSMB2, PSMB3, PSMB4, PSMB5, PSMB6, PSMB7, PSMC1, PSMC2, PSMC3, PSMC3IP, PSMC4, PSMC6, PSMD1, PSMD11, PSMD12, PSMD13, PSMD14, PSMD2, PSMD3, PSMD4, PSMD6, PSMD7, PSMD8, PSMD9, PSME3, PSME4, PSMG1, PTBP1, PTBP3, PTDSS1, PTER, PTGES, PTPMT1, PTPRB, PTPRE, PTPRK, PTRH1, PTRHD1, PTS, PTTG1IP, PTTG2, PUS1, PUSL1, PVR, PWP1, PXDC1, PXN, PYCR3, PYROXD1, QPCT, QRICH2, QSOX1, RAB11FIP1, RAB11FIP4, RAB19, RAB22A, RAB31, RAB32, RAB35, RAB3IP, RAB4B, RAB5C, RAB5IF, RAB8A, RABAC1, RABGEF1, RABGGTA, RABIF, RAC2, RAD51, RAD51AP1, RAD51D, RAD54L, RALA, RALB, RALGPS2, RALY, RAN, RANBP1, RANGAP1, RANGRF, RAP1B, RAP1GAP2, RAP1GDS1, RAP2B, RAPGEF3, RAPSN, RARB, RARRES1, RARS1, RASA1, RASA2, RASAL2, RASD1, RASEF, RASGEF1B, RASSF3, RBFOX2, RBM28, RBM38, RBM42, RBM45, RBM8A, RBMS1, RBP1, RBPMS2, RCAN3, RCC1, RCC1L, RDH11, RDH16, RDX, REC8, RECQL, REELD1, REEP3, REEP5, RELL2, RELT, RER1, RFC2, RFC3, RFFL, RFK, RFLNB, RFTN1, RFX5, RGS10, RGS19, RGS20, RHEB, RHOA, RHOB, RHOC, RHOD, RHOF, RHOG, RIC8A, RIMS3, RIOX1, RIPK1, RIPK3, RIT1, RLN2, RMC1, RNASE1, RNASEH1, RND3, RNF10, RNF103, RNF115, RNF121, RNF148, RNF223, RNF25, RNF34, RNFT1, RNGTT, RNPEPL1, ROR1, RP2, RPGRIP1, RPL22L1, RPL26L1, RPL36AL, RPN1, RPP40, RPS19BP1, RPS26, RPS6KA4, RPS6KL1, RPUSD1, RRAGC, RRAS2, RRM2, RRP15, RRP36, RRP7A, RRS1, RSU1, RTCA, RTCB, RTKN, RTN4, RTN4R, RUSC1, RYR2, S100A10, S100A11, S100A13, S100A16, S100A2, SACK1A, SAMD12, SAMD4A, SAMSN1, SANBR, SAP30BP, SAP30L, SBDS, SC5D, SCAMP2, SCEL, SCFD2, SCLY, SCNM1, SCYL2, SDC3, SDCBP2, SDF2L1, SEC11C, SEC13, SEC14L1, SEC14L2, SEC23A, SEC23B, SEC61A1, SEC61B, SEC61G, SEH1L, SEL1L3, SELENOI, SELENOS, SELENOT, SEMA4F, SEMA7A, SENP2, SEPHS1, SERINC2, SERPINA11, SERPINA5, SERPINB2, SERPINB7, SERPINB8, SERPINC1, SERPIND1, SERPINE2, SERTAD1, SESTD1, SF3B4, SFN, SFR1, SFT2D1, SFT2D2, SGCA, SGMS2, SGO1, SGPP1, SGTA, SGTB, SH2D3A, SH2D4A, SH3BGRL3, SH3GLB1, SH3KBP1, SH3RF1, SHANK2, SHB, SHCBP1, SHISAL1, SHKBP1, SHPK, SIGLEC9, SIK1, SIN3B, SKA1, SKA2, SKA3, SKAP2, SKIL, SLC13A5, SLC16A12, SLC16A3, SLC19A1, SLC1A1, SLC1A4, SLC20A1, SLC20A2, SLC22A1, SLC25A1, SLC25A16, SLC25A19, SLC25A22, SLC25A23, SLC25A24, SLC25A3, SLC25A33, SLC25A39, SLC25A41, SLC25A51, SLC25A52, SLC27A4, SLC2A6, SLC30A4, SLC31A2, SLC34A3, SLC35A2, SLC35B1, SLC35C1, SLC35D2, SLC35E1, SLC35F2, SLC35F6, SLC38A12, SLC38A5, SLC38A7, SLC38A9, SLC39A14, SLC3A2, SLC41A2, SLC44A2, SLC44A3, SLC49A3, SLC4A1AP, SLC4A2, SLC4A3, SLC52A2, SLC5A5, SLC5A6, SLC67A2, SLC6A14, SLC6A17, SLC6A9, SLC71A2, SLC75A1, SLC7A1, SLC7A5, SLC7A6, SLC8B1, SLC9A7, SLCO2A1, SLX9, SMAD3, SMAD7, SMARCB1, SMC2, SMG5, SMG6, SMIM12, SMIM13, SMIM38, SMOC1, SMOX, SMS, SMTN, SMURF1, SMURF2, SNAP23, SNAP29, SNF8, SNPH, SNRPB, SNRPE, SNRPF, SNRPG, SNX11, SNX24, SNX8, SNX9, SOAT1, SORT1, SOX4, SOX9, SPAAR, SPACA3, SPAG1, SPAG5, SPAG9, SPATA2L, SPATA46, SPC25, SPCS3, SPDEF, SPDL1, SPECC1, SPHK1, SPINK1, SPINT1, SPNS1, SPOCD1, SPOCK1, SPOCK2, SPOPL, SPOUT1, SPPL2A, SPR, SPRING1, SPRYD7, SPSB1, SPSB2, SPTLC2, SQLE, SRF, SRI, SRM, SRP19, SRPK1, SRPX2, SRRD, SRSF3, SRXN1, SSBP1, SSR2, SSR3, ST14, ST20-MTHFS, ST3GAL2, STAP2, STARD3NL, STATH, STIMATE, STIMATE-MUSTN1, STIP1, STK10, STK17A, STK24, STK32A, STK38L, STK40, STMN1, STRA6, STRAP, STRN, STX10, STX1A, STX3, STXBP2, STXBP5, SUGT1, SURF2, SURF4, SUSD1, SWAP70, SYNCRIP, SYNGR2, SYNJ2, SYNPO, SYS1, SYTL2, SYVN1, SZRD1, TACC1, TACSTD2, TAF13, TAF1B, TAGLN, TAGLN2, TAL2, TALDO1, TANGO2, TARS1, TAX1BP3, TBC1D1, TBC1D2, TBCB, TBL1XR1, TCEAL5, TCF19, TCF3, TCIRG1, TCP1, TCP11L1, TDRKH, TDRP, TEAD1, TEAD2, TEAD4, TECPR1, TEDC2, TENT5B, TES, TEX261, TFE3, TFPI2, TGFB2, TGFBI, TGFBR2, TGIF1, TGM4, THAP1, THBS1, THOC5, TICAM2, TICRR, TIGAR, TIMELESS, TIMM10, TIMM17A, TIMM23, TIMM50, TINAGL1, TIPARP, TIPIN, TJP1, TJP2, TK1, TKT, TLCD1, TLL1, TLNRD1, TM2D2, TM4SF1, TMBIM1, TMC6, TMC7, TMCC1, TMCC3, TMED5, TMEFF1, TMEM102, TMEM126A, TMEM126B, TMEM139, TMEM156, TMEM167A, TMEM184B, TMEM191B, TMEM217, TMEM265, TMEM33, TMEM50A, TMEM51, TMEM53, TMEM63B, TMEM87B, TMEM98, TMOD2, TMOD3, TMOD4, TMPO, TMPRSS12, TMSB10, TMSB4X, TMX3, TNC, TNFAIP1, TNFRSF11A, TNFRSF12A, TNFRSF1A, TNFSF9, TNIP2, TNK2, TNNC1, TNPO1, TOE1, TOMM34, TOMM40, TOMM40L, TONSL, TOR1A, TP53BP2, TP53I3, TPCN2, TPD52L2, TPGS1, TPM1, TPM3, TPM4, TPMT, TPRKB, TPST1, TPX2, TRA2B, TRAF1, TRAF3IP3, TRAF4, TRAF7, TRAM1, TRAPPC10, TRAPPC14, TRAPPC3, TRIM11, TRIM16, TRIM36, TRIM37, TRIM8, TRIO, TRIP10, TRIP4, TRIR, TRMT6, TROAP, TRPC5OS, TRPV6, TSC22D2, TSEN15, TSLIG3A, TSPAN15, TSPAN17, TSR1, TSR3, TSSC4, TTC1, TTC38, TTC4, TTC7A, TTL, TTLL11, TTPAL, TUBA1A, TUBA1B, TUBA1C, TUBA4A, TUBB, TUBB1, TUBB2A, TUBB2B, TUBB3, TUBB6, TUBG1, TUFT1, TULP2, TVP23A, TWF1, TWF2, TXK, TXNDC11, TXNDC17, TXNDC9, TXNL1, TXNRD1, TXNRD2, TYK2, TYMS, TYW3, U2AF1, UAP1, UBA1, UBAP1, UBASH3B, UBE2A, UBE2B, UBE2C, UBE2D1, UBE2D4, UBE2E3, UBE2F, UBE2I, UBE2J1, UBE2K, UBE2L3, UBE2N, UBE2T, UBE3C, UBFD1, UBTD2, UBXN2A, UCHL3, UCN2, UFD1, UGDH, UGP2, UHRF1, UHRF2, ULBP2, ULBP3, UMPS, UNC13D, UNC79, UNC80, UNC93B1, UPP1, URB2, USB1, USP12, USP14, USP15, USP31, USP38, USP43, USP6NL, UTP11, UTP14A, UTP15, UTP6, UXS1, VAMP7, VAMP8, VANGL1, VAPB, VARS1, VASP, VAT1, VAV1, VCL, VCP, VDR, VEZT, VGLL1, VGLL3, VKORC1L1, VMA12, VMO1, VOPP1, VPS29, VPS33A, VPS35, VPS37B, VPS50, VSIR, VTI1A, VXN, WDR1, WDR4, WDR46, WDR55, WDR76, WDR77, WIPI1, WNT3, WNT5B, WNT7A, WSB2, WTIP, WWC1, WWC2, WWP2, XIAP, XIRP2, XRCC2, XRCC5, XRN2, YAP1, YIPF1, YIPF5, YKT6, YRDC, YWHAB, YWHAG, YWHAH, YWHAQ, YWHAZ, YY1, ZBED2, ZC3HC1, ZDHHC12, ZDHHC16, ZDHHC21, ZDHHC8, ZDHHC9, ZFAND2A, ZFP57, ZFP69B, ZGPAT, ZMPSTE24, ZNF101, ZNF165, ZNF319, ZNF341, ZNF35, ZNF365, ZNF367, ZNF431, ZNF562, ZNF593, ZNF597, ZNF622, ZNF69, ZNF705G, ZNF707, ZNF71, ZNF852, ZNF860, ZNF878, ZNRD2, ZPLD1, ZPR1, ZSWIM4, ZSWIM9, ZWILCH, ZWINT, ZXDB, ZYX

Column: media-3.xlsx-UpNasal_NotDEInLung-GeneName
Caption: AND “Homo sapiens”[porgn:__txid9606]” at NCBI Gene Expression Omnibus(GEO) website. From 43 studies (9 published, **Supplementary Table S1**)
Genes (371): ABCD1, ACE2, ACHE, ACKR4, ACOD1, ACSL1, ADAM28, ADAMTSL3, ADCYAP1, ANGPTL1, ANKFY1, ANO5, APOBEC3D, APOBEC3G, APOL1, APOL3, APOL4, APOL5, ARAP2, ATF3, BARX1, BATF3, BCL2L14, BCL3, BIRC3, BMP2, BMPR2, BNIP5, BTC, BTN3A1, BTN3A3, BTNL2, C19orf38, C21orf91, C2CD4A, C3AR1, C4BPB, C6orf62, CACNA1I, CACNG8, CALHM6, CARD16, CASP1, CASP10, CCL22, CCL3, CCL4, CCL4L2, CCN3, CCR1, CD34, CD55, CD68, CD7, CD80, CDC25B, CFB, CH25H, CHAC1, CLEC1A, CNR2, CNTN2, CPNE5, CRYBA4, CSF1, CSF3, CSF3R, CT83, CTRL, CX3CL1, CXCL1, CXCL13, CXCL2, CXCL3, CXorf65, CYP21A2, CYP2J2, CYP7A1, DDC, DEFB4A, DOC2B, DUOX2, DUOXA2, DYNAP, EBI3, ENDOD1, EPS8L3, ERAP2, EXOC1L, EXOC3L1, EXOC3L4, EXT1, FAM124A, FAM135A, FAM240A, FBXO47, FCGBP, FCGR2A, FCGR2B, FCGR3A, FCGR3B, FCHSD2, FGF2, FLT4, FNDC3A, FRMD3, FZD5, FZD9, GARIN4, GBP2, GCA, GCH1, GCM1, GCNT4, GDF15, GJD3, GLRX, GPBAR1, GPR84, GPT2, GRIN3A, GSDMB, GTPBP1, GTPBP2, GZMA, H1-6, HAS3, HCAR3, HEG1, HELB, HIRA, HK2, HLA-B, HLA-C, HLA-DOB, HLA-E, HLA-F, HPD, HRH1, HSD11B1, HSPB9, HTR2B, HTR2C, HTR4, IDO2, IFI16, IFITM1, IFITM2, IFITM3, IKBKE, IL17C, IL18RAP, IL19, IL1RN, IL20, IL22RA1, IL27, IL2RG, IL4I1, IL6, IL7R, IRAK2, IRAK3, ITPRIP, JADE2, JAK2, JUNB, KCNA1, KCNQ4, KLF14, KLHDC7B, KNG1, KRT20, KRT23, KRT27, KRT39, KYNU, LAMP3, LCE5A, LCP2, LGALS2, LGMN, LHFPL1, LIFR, LRCH2, LRRC3, LY6E, LYN, LYPD5, MAFF, MAGEA2, MAGEA8, MAPK8IP2, MASTL, MEF2C, MEP1B, METRNL, MMAA, MNDA, MOB3C, MOV10, MPEG1, MRGPRE, MRGPRX1, MT1H, MT1M, MTMR11, MTNR1A, MTNR1B, MUC13, MUC17, MXD1, MYH7, NADK, NAMPT, NAPA, NCF1, NFKBIA, NFKBIZ, NPR1, NR4A1, NRG2, NTNG2, NUPR1, NWD2, OLR1, OPALIN, OR10H5, OR2K2, OR51I1, OR52K1, OVOL1, PABIR3, PARP8, PATL1, PATL2, PAX5, PCDH17, PDCD1, PDZK1IP1, PGLYRP2, PGR, PHACTR1, PHACTR4, PI4K2B, PIK3AP1, PLA2G4C, PLAAT2, PLCL1, PLEKHA4, PMAIP1, PRDM1, PRICKLE4, PRKD2, PROZ, PRRX2, PTPRC, PTPRO, PTPRR, QKI, RABGAP1L, RAPGEF5, RASGRF1, RASSF10, RBCK1, RESF1, RET, RGS1, RHBDF2, RIMS2, RNF114, RNF19A, RNF24, RORB, RPA4, RUFY4, RXRG, SAA1, SAA2, SAT1, SBK1, SBNO2, SCARB2, SCN3A, SDS, SELL, SERPINB1, SHISA5, SIDT1, SIRPB2, SLAMF6, SLC16A1, SLC16A4, SLC25A28, SLC26A4, SLC5A1, SLC7A11, SLCO4A1, SLCO5A1, SMCHD1, SMCO3, SNX20, SOCS1, SOCS2, SOCS3, SOD2, SP6, SPRR2A, SPRR2D, SPRR2E, SPRR2F, SPRR2G, SSTR2, ST8SIA4, STARD5, STAT2, STOML1, STPG4, TAL1, TANGO6, TAPBP, TASL, TBX1, TBX15, TCIM, TGM1, TGM2, TLR2, TMEM229B, TMEM239, TNFAIP2, TNFAIP6, TNFRSF1B, TNFRSF6B, TNFRSF8, TNFSF10, TNFSF13, TNFSF18, TRANK1, TREX1, TRIB1, TRIB2, TRIM10, TRIM15, TRIM26, TRIM31, TRIM34, TRIM38, TRIM40, TRIM56, TRIM69, TRPM8, TTC39B, UBA6, UBA7, UBASH3A, UBL4B, UBQLNL, VAMP5, VNN1, WFDC12, XRN1, ZC3H12A, ZC3H12C, ZC3HAV1, ZCCHC2, ZFP36, ZNF385B, ZNF385C, ZNF618, ZP2

Column: media-3.xlsx-DownInBoth_Lung_Nasal-GeneName
Caption: AND “Homo sapiens”[porgn:__txid9606]” at NCBI Gene Expression Omnibus(GEO) website. From 43 studies (9 published, **Supplementary Table S1**)
Genes (63): ABCC5, ADAD2, ADH6, AMPD1, APELA, ARX, BFSP1, C21orf58, CALML3, CMBL, COL21A1, COL9A3, COX8C, ELF5, FAM110B, FAM13C, FIBIN, FMO5, FNDC11, FYB2, GDF7, GNB3, GRK7, HHLA2, HILPDA, HS3ST6, INHBB, JADE1, KCTD7, LHX6, LRIG1, MAP3K12, MRLN, MYBPC1, MYCBPAP, MYCL, NDP, NLRP14, PAGE2B, PPARGC1A, PPP1R3C, PPP1R3G, PRPH2, PRR18, PTGFR, RAB26, RAB3A, RERG, RTN4RL1, SLC47A2, SLC52A1, SMIM10, SMKR1, TACR1, TET1, TMEM121, TMEM178A, TMEM71, TNFRSF10D, TRERF1, TRIM45, ZBED3, ZBTB16
